Source: Rummagene, which extracts columns of genes from supplementary tables. Genes are given as human symbols even where the study used another organism, and not in the table's order.

Genes (54): SPC25, E2F7, MRPL12, H2BC21, C5orf46, RFWD3, HYLS1, TMPO, EDARADD, TMEM201, H3C12, SLC7A5, PIK3R2, HMGA2, CTSV, PROM2, CDCA4, TIPIN, UGT2B15, TBC1D31, DIO2, ZNF367, IGFL2, CENPH, MIX23, CST2, SNRPF, NCAPD2, PDK1, RCCD1, KNTC1, C1orf74, NEMP1, IL11, PITX1, HASPIN, RHOV, PFN2, PUS7, MARK1, NRTN, NXPH4, DEPDC1, KRT75, MAGEA1, CDC7, PAX9, PDCD2L, RCC2, TONSL, PLK1, CHTF18, SACK1B, EIF4EBP1
Column: srep11671-s1.pdf-225-HOXA13
Caption: Supplementary Information

Genes (55): ESCO2, ASF1B, PHF19, DEPDC1B, CHAF1A, SPAG5, H2BC26, PPP1R14B, BCL2L10, SLC16A1, HMMR, CENPN, ESPN, PLPP2, B4GALNT4, KIF18A, SINHCAF, MTBP, TEDC2, ALOXE3, SIX1, POLE2, GINS4, OIP5, GMPS, NAA25, DSN1, GJB5, SLC39A6, GREM1, CENPO, H4C8, SNRPG, RFC4, ESPL1, TRAF7, RRM2, SNRPD1, BIK, SIX4, H1-2, CCNB2, BBOX1, TRIP13, VRK1, KNSTRN, CENPI, TMEM158, URB2, LRP8, MACROH2A2, PAFAH1B3, CLSPN, SHCBP1, DLGAP5
Column: srep11671-s1.pdf-226-GPR87
Caption: Supplementary Information

Genes (55): BLM, KIF23, GGH, GINS2, RAD51, NUSAP1, CDCA5, ECT2, KIF11, KIF14, MCM6, FANCI, CDT1, MND1, TIMELESS, RAD54B, SPC24, CCNE1, PM20D2, ERCC6L, UBE2S, CKAP2, EZH2, DSCC1, CCNA2, AURKB, ECE2, PCNA, BUB1, HMGA1, H2AC25, H2AC4, UBE2T, CCNB1, ATAD2, FEN1, PBK, PMCH, KIF4A, ARHGAP11A, CADM4, MCM2, NDC80, E2F2, ORC6, MKI67, ASPM, H3C10, STIL, BOP1, POLQ, BRIP1, NUF2, PAICS, SKA1
Column: srep11671-s1.pdf-227-SORD
Caption: Supplementary Information

Genes (53): SLC29A4, TRIM59, ZIC2, WNT4, CNNM1, NRCAM, CARD18, BIRC5, CEMIP, KLRG2, HORMAD1, ELAVL4, L1CAM, FCRL5, PTGES, BCL11A, CLGN, ALDH3A1, CTPS2, CENPW, CCNF, KRT23, H2AC17, KRT31, CALB1, COL9A3, FGFBP1, LMNB2, ATP12A, TBX20, NKAIN1, ACVR1C, PSG5, PRB3, KCNK1, DLX3, SATB2, FSTL4, PDE11A, TBX1, ADD2, ADAM23, H3C2, CENPF, SNAP91, PKIB, TDO2, GRIK2, H2AC8, M1AP, S100A7A, FGF12, CD177
Column: srep11671-s1.pdf-228-HIST1H2BG
Caption: Supplementary Information

Genes (54): CACNA1A, DGKB, IGF2BP2, PLAU, CCL7, WDR76, MAGEA6, IGSF11, WNT5A, TAF4B, GDNF, IGFBP2, IL1RN, KLHDC8A, MCHR1, XG, IKBKE, BCL11B, SLCO1B3, CEACAM7, DSG1, SOHLH1, CHI3L1, TMPRSS11F, CTAG2, MEST, SCN2A, NLRP7, WNK3, DMRT2, GJB7, CDX1, WNT10B, PSORS1C2, DMRTA2, FHL2, NETO1, CACNA1B, KRT15, KLK10, PXMP2, ADAMTS18, KLK14, CBR1, HS6ST2, COL1A2, SEZ6L2, UCHL1, ADAM28, LYNX1, TCAF2, MICAL3, SCML2, SLC9A2
Column: srep11671-s1.pdf-229-SNORA33
Caption: Supplementary Information

Genes (54): SV2A, CEL, CHRNB4, ZNF567, DMBX1, KRT80, CRCT1, SOHLH2, UGT8, NEB, GABRR1, HOXA11, A2ML1, HOXB9, TSKU, SERPINB12, C1orf159, SEMA4B, VSNL1, THOC3, CDKN2A, GATA4, PLXNB3, NHERF1, MYCL, CCN6, NTRK2, NMNAT3, SPRR2D, UNC93A, SACK1G, PLOD2, HOXD9, CDSN, KLHL13, UBD, COXFA4L3, SPRR2E, ADH7, GPR15LG, RPP40, GCNT3, JAKMIP3, TTC22, RHCG, HOXC11, KRTCAP3, EPHB2, MAGEA11, LRRIQ3, PTPRZ1, BICDL1, HNF4G, GNAS
Column: srep11671-s1.pdf-230-GDA
Caption: Supplementary Information

Genes (55): PAQR4, PODNL1, STAR, GNG4, CLCN2, KIF21A, ANKRD22, WDR72, FAM161A, IL20RB, GABRA3, ATF5, KRT17, TDRD5, KLK6, FHOD3, SIM2, ATP6V1E2, DHRS13, GALNT14, FNDC1, IRX4, MMP13, DLX4, COL22A1, RGMA, RNFT2, PLAC1, IL22RA2, KHDC1, DCUN1D1, SYT14, ADAMTS14, SRRM3, CHEK2, KRT13, LRATD1, KCNG1, B4GALT4, OR51E1, BARX1, SLC6A2, DDR1, MFAP2, GDPD2, ADAMTS12, MDK, E2F5, CAPNS2, LAD1, DPH5, TP63, EPHB1, RIMS2, DEPDC7
Column: srep11671-s1.pdf-231-UPK1A
Caption: Supplementary Information

Genes (53): LYPD6B, CCT6A, CLCA4, FBXO5, FBN2, GAREM2, RNASE7, TMEM171, GNGT1, SYNJ2, CHODL, FUT2, LYPD6, PTGFRN, TUFT1, COL5A2, DIAPH3, ORC1, PRSS1, LAPTM4B, GBP6, RALGPS2, CGREF1, SLC12A8, UGT1A8, PTHLH, AKR1B15, SH2D5, PNCK, CRABP2, PRICKLE3, SERPINB4, SLC4A11, CA9, ESRP1, CYP2C18, MAGEA4, ETV4, PHGDH, CNTNAP2, DLX6, EGLN3, ITGA11, SERPINE2, TCF19, MEGF10, TBC1D32, SCG5, PDCD5, JPT1, HMGB2, SNX31, PKMYT1
Column: srep11671-s1.pdf-232-C19orf57
Caption: Supplementary Information

Genes (54): SUMO2, TMPRSS11E, WNK2, SMS, RPL22L1, ITGB8, UNC45A, DTL, PSMG3, ANP32E, TWF1, BOLA3, UGT1A6, TPI1, GINS3, LGR4, ATP5F1D, RASAL1, TEX101, SRPRB, TMEM40, NIPSNAP1, NOX4, SALL4, SLC5A6, TMEM182, KIF26B, PERP, PPIF, DBF4B, CYCS, S100A2, SERPINB13, MCM3, MAGEA10, HR, SUSD4, GJB4, SRD5A1, STX1A, KRT14, ZNF711, KIF3C, PRSS3, SPP1, SLC4A3, KCNQ5, PRAME, FOXP3, PKP1, POSTN, LY6D, DUSP9, CELSR2
Column: srep11671-s1.pdf-233-EML6
Caption: Supplementary Information

Genes (55): SACK1A, ADAMDEC1, PMAIP1, IGF2BP3, SACK1C, GRHL3, TYMS, PRSS27, CSE1L, ZNF786, BEND3, MCM10, ALDH18A1, PAK6, CABYR, RUVBL1, LRRC15, BMP8A, SULF1, RBBP8, BZW2, MSH2, POLR2H, H2AC6, LIN9, COL7A1, CCDC150, FSCN1, FIGNL1, CXCL14, DONSON, TMPRSS4, KIF20B, RUMY1, TUBB3, E2F8, IL4I1, ACTL6A, PRR11, MAPK8IP2, OCIAD2, RFC3, HOXD11, CHRNA5, TP73, IGSF9, ADAM12, DUSP14, CST1, ZFP69B, ADGRB2, NLN, UMPS, MPHOSPH9, CKMT1A
Column: srep11671-s1.pdf-234-POU6F2
Caption: Supplementary Information

Genes (54): PFDN4, ZFP64, RAPGEFL1, DSP, GJB2, FBXO32, C5orf34, TFAP4, ARHGEF4, NIFK, ZC3H8, SACK1F, NUP155, MAGED4B, SPATS2, METTL8, ABCA12, SLC15A1, MRPL13, SPATA24, CDC45, STRBP, MRPL15, CDC25A, MTERF1, FSAF1, CDC25C, RANBP1, BRCA2, CDCA8, STMN1, SHOX2, EPN3, DCAF13, ANKRD23, DNAJB11, FLVCR1, PIMREG, COL10A1, XPO5, HAUS8, ZNF273, MYO19, DDIAS, CDCA7, PPP2R2C, SNRPE, NUDT1, DNMT1, MGME1, LDHC, HOXA10, EYA2, KLC3
Column: srep11671-s1.pdf-235-CCDC138
Caption: Supplementary Information

Genes (54): SLC2A1, SHMT2, CBX3, CENPU, ANKEF1, NCAPG2, CDC20, RUMY4, SGO2, TK1, HSPA4L, SELENOI, CDCA3, HROB, MEX3A, ZIC5, STRA6, KIF15, PAX6, TNFRSF18, CDKN3, CENPA, RBL1, BMAL2, SMC4, HPRT1, RAD54L, PA2G4, WDHD1, KNOP1, MMP11, MELK, FANCA, SPAST, MTHFD2, SACK1D, PYCR1, RRM1, H3C4, CTHRC1, MCM8, R3HDM1, UCK2, PSAT1, ZWINT, CKS1B, KIF18B, PPAT, MTHFD1L, PLK4, NUP37, PSMD14, NECTIN1, NME1
Column: srep11671-s1.pdf-236-CCT3
Caption: Supplementary Information

Genes (55): TPX2, NDC1, HJURP, KPNA2, MYBL2, BUB1B, GGCT, LARGE2, AURKA, RAD51AP1, LCTL, KIFC1, CENPE, TTK, DBF4, H2BC15, CENPK, ZNF587, FOXM1, ZDHHC13, PRKDC, ANLN, GINS1, PTTG1, CKAP2L, KNL1, KIF2C, FANCB, DQX1, PRC1, BRIX1, NEK2, RCC1, DKC1, CENPM, FANCD2, MCM4, GEN1, H3C8, SGO1, HSPD1, CEP55, PCLAF, KIF20A, MAD2L1, EXO1, SUV39H2, BRCA1, ARHGAP11B, CENPL, ZWILCH, CDCA2, UBE2C, HELLS, SPTBN2
Column: srep11671-s1.pdf-237-SSX2IP
Caption: Supplementary Information

Genes (48): HSD17B13, IL36G, PRKAR2B, RBBP8NL, SLCO4C1, RACGAP1, LAMP5, ZNF430, CEACAM4, IL36RN, TENM4, KIAA1549L, CTPS1, PCDHB7, DNA2, TEX29, MYLK, CHEK1, UQCC2, COA6, CFAP126, APLN, CERS3, MAB21L4, ACSM3, PARPBP, TICRR, CERS6, WDR38, SULT1A4, CCDC167, GTSE1, MIS18A, KIT, H2AC19, MME, ATP2C2, AGTR2, CXCR2, FDCSP, INTS13, TOP2A, IL36B, AUNIP, KCTD14, SYNDIG1, XXYLT1, SAPCD2
Column: srep11671-s1.pdf-238-CDK1
Caption: Supplementary Information

Genes (54): FN3K, SLC6A14, SLC22A3, RIPOR2, VSIG10, CYBB, GALNT15, SIGLEC1, DNAI4, CCL21, CXCL17, ITLN1, DACH1, USP2, IRX3, LDHD, CYP4V2, SFRP5, SUSD5, PCDHB4, CSF2, TSPAN8, PNMA2, CAPS, NKG7, HPN, ALPK3, SELE, CH25H, FRMD4B, DIPK1B, C1QTNF2, LDLR, ANPEP, ID1, ETV5, PLBD1, RERGL, NR5A2, KLRF1, SEMA3G, SERPINF2, FAM167A, SLC60A1, MAP6, ACTG2, THBD, CIMAP1C, EMP1, RPH3AL, DLL4, EPHA3, ZNF880, TRNP1
Column: srep11671-s1.pdf-239-RGS18
Caption: Supplementary Information

Genes (55): NFKBIZ, TMEM220, SEMA6A, CA13, SERPINA1, PABPC5, NKD2, ENPP5, KCTD12, ITGA3, SMAD9, CPA3, CCN2, NPY1R, ITGAX, ROS1, ARHGAP5, SCML4, ANO5, PCDHA11, AK7, ICAM1, FGF10, PPARGC1A, GSN, CORO2B, ZNF597, ARHGEF38, FZD8, FRMD3, ARFGEF3, CFTR, CD83, CDKN1C, GALNT5, LMO3, HMCN1, FAM174B, KL, BMPER, SFTPA2, BCAM, DHCR24, CEACAM6, KCNQ1, DYNLT5, TJP2, TUBB1, DEFA3, DPP4, HLA-DRB5, CISH, P2RY13, NTN4, TSPAN18
Column: srep11671-s1.pdf-240-CD33
Caption: Supplementary Information

Genes (55): FZD5, RGL3, JAM3, TMBIM4, C20orf202, PCDH17, RSPO3, YTHDC1, TNIK, SNX22, CXCL3, MID2, G0S2, CD69, NFKBID, ATP8A2, TMEM119, ADAMTS9, DIPK2B, TMEM130, PCTP, INPP5A, THRA, TMX4, ANXA6, TMC5, DKK2, NR0B2, C1orf21, EMP3, FAM47E, BMERB1, PARM1, SSTR1, FGF2, SCNN1G, SLPI, PTGER2, PRR15L, CRISPLD2, SLC25A37, FOLR2, LRRC4B, NCF1, TCIM, PIP5K1B, SIAE, RERG, PPBP, KCNMB4, FCAR, VAMP5, CRIM1, PROS1, PAQR5
Column: srep11671-s1.pdf-241-CLMN
Caption: Supplementary Information

Genes (55): VASP, AXL, KBTBD11, DOK6, CTSW, VPS37B, RASGEF1B, SPRING1, GPRC5A, ZBTB21, SLC7A7, KCTD16, SLC24A3, RASSF2, MVB12B, FAM13A, DRAM1, DUOX1, GLS, SPATA18, RMDN3, RBPMS2, CMTM8, DYNLRB2, GEM, ARHGDIB, ECM2, SAMD4A, TLE2, PLAAT4, MALL, CD37, GGA2, CAVIN3, BIN2, GABARAPL1, MCOLN1, COL14A1, GALNT12, EVI2B, KLF10, SLCO2B1, FLT1, SETBP1, SHISA3, PCDHB15, SLC34A2, ARC, C5, SMTNL2, MT2A, BMPR2, DTX4, MAFF, MLPH
Column: srep11671-s1.pdf-242-AQP9
Caption: Supplementary Information

Genes (55): ATP13A4, CYP27A1, JUND, KIAA0513, FOXO4, HERC3, CARD16, CD52, IL3RA, PVR, SNX30, PRKCE, CXCL16, SAMD5, MT1E, CLCN4, MNDA, TBXAS1, ZNF521, LILRA6, RILPL2, TRHDE, MYOZ1, SGMS1, SGCD, SLC19A2, MMP24, CASKIN2, C16orf54, KLF8, ERRFI1, MT1M, SLC14A1, ERP27, ZNF704, VPS13D, KCNA3, SLC15A3, CEP126, LAMP3, C5AR1, ZFPM2, APBB2, SERTAD1, SNTB1, TREM1, LIPH, COLEC12, GPR146, FIGN, NIPAL3, PARD6B, AP1S2, AKAP7, UBXN10
Column: srep11671-s1.pdf-243-DUSP3
Caption: Supplementary Information

Genes (53): IFNGR1, EBF1, FAR2, LRRK2, PLEKHM3, PLN, PIGR, SCGB1A1, DEPP1, USP44, PRKD1, OGN, C19orf38, TMT1A, OSR1, CYS1, SESTD1, SHC3, OLR1, IRAK3, GRAP, SCNN1B, TMOD1, PRDM5, SOCS3, SLC16A5, ZNF471, CEBPB, OTULINL, ADGRE3, PCDHGB6, SLC40A1, TLR3, PLCB2, LPIN2, STXBP6, TIMP2, ATF3, ACAT1, GASK1A, MEOX2, LAT2, SGIP1, TYROBP, PIK3R5, ATP8A1, SEMA5A, ST6GALNAC3, PTGER4, CRIP2, ACSL1, TSPAN2, TSPAN12
Column: srep11671-s1.pdf-244-CXCR1
Caption: Supplementary Information

Genes (54): MAP3K8, CYSLTR1, RHOB, TMEM47, ARHGAP20, GIPC2, KLRG1, SORT1, GMPR, SLC39A8, RAMP3, CXCL12, SPARCL1, IER2, ZNF214, IL6R, AVPI1, CEMIP2, LTBP2, NFKBIA, GALNT16, ANOS1, PLXNA2, CCDC85A, RAB8B, PCDHGC3, CARD6, STARD9, HPGD, SSH2, ID4, REM1, PKD2, MYRF, DCN, SAMHD1, GANC, MICAL2, ALDH2, ZRANB1, MSN, GALNT18, HNMT, MYO1F, GIMAP7, PCDHGB7, LIX1L, SMAD7, CAMP, TSPAN15, STOM, NAA38, ANKRD28, NAPSA
Column: srep11671-s1.pdf-245-PLLP
Caption: Supplementary Information

Genes (55): MEIS1, PDCD6IP, RND1, AKAP12, UACA, IRAG1, DUSP6, CAMK2N1, ACACB, GNA14, RSU1, ANKRD1, TMEM37, WTIP, RIN3, SYNPO, MAL, UPK3B, LPCAT1, ZCCHC24, SGCG, SELPLG, WFDC1, ASAH1, OPHN1, AQP1, MSRB2, TNFRSF10D, GNG7, CAPN3, TNS1, FBP1, TTC28, KIAA0040, STS, TRPV2, FLI1, PLEKHO2, FAM229B, CA3, MYO5C, ADAMTS7, PNPLA2, UTRN, APLP2, SYDE1, VAT1, EDN1, HEYL, REEP5, CHRDL1, CALCOCO2, FBXL7, SIK2, MYL9
Column: srep11671-s1.pdf-246-SOX7
Caption: Supplementary Information

Genes (55): SDR16C5, PDXK, AXIN2, ARAP1, RAPGEF2, CTSF, DDX3Y, PLIN5, DNAJC18, MSRB3, CCL23, ELMO1, GMFG, SIK1, LTA4H, BMP2, RDX, MAGI3, LIMD1, RHOU, DENND3, TSPYL2, WWC3, ABCG2, GIMAP1, RASL11A, MAP1LC3C, RNPC3, NES, JUNB, ARHGAP42, NRP1, GATA5, GRAMD2A, EPB41L4A, FAM241A, DOCK5, FOLR3, SASH1, PURA, SPI1, SLC4A4, C1orf115, RFTN2, DIXDC1, MAOA, FARP1, HIF3A, RGS2, ENG, TGM2, CST6, HEG1, DOCK6, CHPT1
Column: srep11671-s1.pdf-247-ARHGEF10
Caption: Supplementary Information

Genes (55): CRIP1, PPP1R3C, CYP2U1, HSPB8, IL18R1, ICAM4, MS4A2, LPL, TLL1, BTBD9, BCL6B, IFT57, EPDR1, SCN4B, SLC1A1, TTPA, ADGRL4, CC2D1B, ZFP36, LTBP4, SLCO2A1, KCNJ8, ALOX5, HPGDS, RNF122, BST1, EGR1, EGR3, MRC1, SFTPC, DES, PTEN, KLF15, RECK, EMP2, USP53, ARHGEF17, ABCC9, SLC44A2, JADE1, JUN, SERINC3, RAPGEF5, UBTD1, FLRT3, CAV2, FIBIN, LRRN4CL, SOCS2, ABLIM3, SLC46A2, FOXF2, LATS2, TBX5, DISP1
Column: srep11671-s1.pdf-248-FGR
Caption: Supplementary Information

Genes (55): SH3BGRL2, ERGIC1, VSIG2, ADAMTSL3, DOCK9, LHFPL6, SPTLC3, ROR1, LMO7, TPCN1, AFAP1L1, RSPO4, LRRN4, ESYT3, TMEM204, ARHGAP18, PLK3, CYYR1, ECSCR, FCN3, TEC, FMO5, PLSCR4, SEMA3E, ALOX5AP, MITF, SOD3, HECW2, ARRDC2, GIMAP8, CGNL1, PRICKLE2, C1orf198, SYNE1, NFIB, ADAMTS15, KLHDC1, B3GNT7, ACOXL, HLF, SNX1, PCYOX1, CAVIN2, TGFBR3, RNF125, HSPB2, RGS5, PDK4, CAPN7, ARRDC3, NCAM2, FOXF1, RAPH1, HBB, CLEC1A
Column: srep11671-s1.pdf-249-IL6ST
Caption: Supplementary Information

Genes (54): COL6A6, ARHGAP31, RANBP3L, DPEP2, FRAT1, ANXA11, JDP2, TPPP3, RASIP1, GDF10, LYST, AHNAK, SLC19A3, NEDD9, CCDC68, EPS15, ANKS1A, ITIH5, AGTR1, OLFML1, SPRY4, DCUN1D3, ADRB1, PKNOX2, GATA6, SERPING1, GAS6, PLA2G1B, ACADL, ADGRD1, STAC, STARD13, GPX3, KIF1C, MPRIP, C1orf116, CDO1, HYAL1, LIFR, TNFSF12, TAOK2, ATP10A, PGR, MYCT1, TAMALIN, CXCL2, RHOBTB2, SMAD6, MYADM, GKN2, FILIP1, GPCPD1, PNPLA6, PLCE1
Column: srep11671-s1.pdf-250-RAI2
Caption: Supplementary Information

Genes (55): CITED2, ST8SIA6, ARHGEF6, PPP1R14A, STX11, KDR, CTDSPL, LIMS2, FOSB, GJA4, VGLL3, SOX17, TIMP3, JAM2, ADH1B, MAOB, SIDT2, CD34, ADRB2, CD59, RTKN2, OSCP1, A2M, PEBP4, GNAQ, CBX7, C7, CTSO, HBA2, NR2F1, FGD5, CFL2, SPRY1, JHY, FEM1C, SHE, DPT, CTDSP1, HOXA5, RRAS, RILP, GLDN, FHL5, FYCO1, MMP28, ARAP3, ADCY9, TGFBR2, GNG11, TFPI, TSC22D1, COX4I2, RBMS2, GADD45B, SCN7A
Column: srep11671-s1.pdf-251-LYVE1
Caption: Supplementary Information

Genes (55): DLC1, FBLN5, PCDH12, CLDN5, CA4, HSPB6, PTGDS, SUSD2, GRK5, ADGRG6, LMCD1, NR4A1, EHD2, CAVIN1, ABCA6, ITGA9, ROBO4, AOC3, ITGA8, NDST1, ATP1B2, PPP1R15A, CLEC3B, COX7A1, SPTBN1, FOS, HNF1B, PTPRB, INMT, HIGD1B, KLF9, ICAM2, CLEC14A, VEGFD, FAM162B, PLAC9, CFD, MAMDC2, STARD8, HIP1, SH3D19, TMEM88, ATOH8, CAT, EDNRB, CD93, ANG, RBPMS, MFAP4, MCEMP1, CAV1, PER1, KANK3, MXD4, FHL1
Column: srep11671-s1.pdf-252-KIAA1462
Caption: Supplementary Information

Genes (54): SLC7A2, PTPRN2, PLEKHH2, MAP2, IGF1, P2RX7, SLAIN1, NCOA7, PCOLCE2, HAS1, TTC39A, HLA-DMB, ENKUR, CLDN18, CEACAM3, F13A1, PRODH, ICA1, C4B, LRCH2, GOLT1A, DYDC2, FGF14, SPAG6, AIF1L, HS3ST2, C3, CNKSR2, PLEKHB1, AGFG2, CD22, DMBT1, KLF2, CSF3, CACNB2, FAM81B, IL20RA, CTNNAL1, CFAP300, CACNG4, CIMIP2B, SYNPO2, FMO2, RCAN1, DNAI7, LRRTM4, PER3, SLC44A4, PDGFD, MACROD2, TEKT1, MUC15, CD163, PRUNE2
Column: srep11671-s1.pdf-253-DHRS12
Caption: Supplementary Information

Genes (55): CRTAM, ITGAM, ADCYAP1R1, CLEC7A, KCNJ15, BAIAP2, ANK2, DSEL, FAM107B, ADORA2A, MYOM2, GAPT, TRIM22, HBG1, IL7R, ETV1, FABP3, PNMT, KLRK1, GIMAP5, TAGLN, AASS, GIMAP4, KCNJ5, ETS2, SLC6A12, PTGS2, CD68, SAMD3, TPPP, DOCK8, TGFB2, DUOXA1, COBL, PARVG, AGPAT4, CST7, COL6A5, ROPN1L, ALDH3A2, GJA5, TM4SF1, PPP1R9A, DNASE2B, S100A10, GPER1, MFAP3L, NTRK3, MS4A14, BMP4, SGSM1, NEBL, PLCH1, NCALD, HLA-DPB1
Column: srep11671-s1.pdf-254-TMEM163
Caption: Supplementary Information

Genes (55): CACNB4, ID2, EPHX1, ME3, ABCC6, LAIR1, TPSAB1, TIPARP, CCDC30, IRX2, YPEL1, DDAH1, C6, PLEKHA6, CCRL2, PDLIM3, CLU, RUNX1T1, NR1H2, ROBO2, CFI, LRP1, SLC47A1, PDE7B, LIN7A, SELENOW, OLFML3, SLC25A27, PTPN13, MLC1, RASAL2, ARMCX4, AKNA, PCDH20, SLC25A25, PCDHAC1, ENPP4, FGG, HSD11B1, ARHGEF26, CIMIP6, TMEM71, RIPK3, CSGALNACT1, NPR3, EYA4, NEDD4L, DMD, EDA2R, DPYD, HLA-DPA1, FREM1, SFTPB, SLC8A1, KLHL4
Column: srep11671-s1.pdf-255-FRY
Caption: Supplementary Information

Genes (53): EGR2, PRSS35, ZNF717, S100A6, ZMYND10, CLDN11, RARRES2, FAM13C, GAB3, RTN1, SFTPA1, MUC1, RAPGEF4, LMNA, TAGAP, ARHGAP24, THRB, PBXIP1, ACSF2, RAB27A, CD1E, QSOX1, C2, CAPN8, TPK1, LEFTY2, MID1IP1, MAST4, LRRFIP1, MMP23B, SHROOM3, PTGIS, IL5RA, TCEA2, PDE1A, MPP7, CSF2RA, WWTR1, NFIL3, KLRD1, NPC2, SLC2A3, PRF1, GALC, SHANK2, CACNA1C, STBD1, RSPH4A, SIGLEC5, TMEM164, RNF145, MCTP1, FXYD6
Column: srep11671-s1.pdf-256-NEIL1
Caption: Supplementary Information

Genes (55): TAOK3, CX3CR1, ZDHHC14, NLRP3, PLAC8, ENPP2, NR4A3, CFAP221, PLIN2, THSD1, TMEM150B, SLC15A2, RALGAPA2, NCF4, C1QA, RCHY1, AQP4, MASP1, CAPN2, GUCY1A1, BTK, HOPX, NECTIN3, OCLN, PPIL6, C8B, KCNIP1, LILRB5, CADPS2, WWC1, PCDHA3, ABLIM1, LILRA2, CD47, PKDCC, FBLN1, ENTPD1, ADGRG2, LMO2, SNX33, DYSF, CD74, SCEL, PRG4, TNFRSF14, TBX2, ABCB1, NIBAN1, MRTFB, SLN, SCGB3A1, ZNF608, RUNDC3B, SLC22A15, HLA-DOA
Column: srep11671-s1.pdf-257-ST6GALNAC5
Caption: Supplementary Information

Genes (55): MECOM, CGN, SLC26A9, ADHFE1, TBX4, PLCL1, NFE2, MFNG, ANXA3, NR3C1, CD300LF, DNALI1, LAMA2, KCNK17, ABCG1, MRGPRF, RAB11FIP1, LILRB3, DOCK11, GBGT1, CADM1, C9orf152, SCGB3A2, PDE4D, MFSD2A, DAB2, RGS9, VWA5A, ECRG4, MCAM, ANTXR2, ADAMTSL2, MTURN, DOCK2, HLA-DMA, CCDC102B, ALOX15B, AKAP6, SDCBP, LGALS3, HLA-DQB2, ECHDC1, MSLN, IQCN, TLR4, MAP3K6, ENTREP1, CALCRL, FOXA2, CST3, LRRC32, ULK2, ACAA2, PXMP4, UNC5C
Column: srep11671-s1.pdf-258-NPNT
Caption: Supplementary Information

Genes (55): SLC18A2, NCKAP5, SFTPD, FAM124B, PDE4DIP, MPDZ, PPM1K, MAPRE2, TNFRSF10C, RNASE1, APOL3, CC2D2A, SLFN11, MAGI1, IL16, SYBU, NCF2, IFNAR1, USP47, SERP2, PRDM6, MSRA, DOK2, ITPK1, LAMC3, DTHD1, LAMA4, USP54, FAM184A, PFKFB3, C1orf87, TSPAN7, COL13A1, ELAPOR2, TK2, ZEB1, CAP2, SLC11A1, PCDHA12, HBEGF, ZHX3, ITM2A, NKX2-1, TMEM232, EPB41L5, TENT5A, NFIA, NBL1, MAN1C1, PEG3, ZDHHC15, NOTCH2, WASF3, ADAM33, STAT5A
Column: srep11671-s1.pdf-259-ALDH6A1
Caption: Supplementary Information

Genes (53): SESN1, GGT1, TCF7L2, PRICKLE1, AGR3, NPHP1, C4BPA, SELP, WLS, NDRG2, IL6, GNGT2, PHYHD1, FILIP1L, C11orf96, TTC7A, CTSH, GGTLC2, CCN5, ST3GAL5, RASSF3, FCN1, ST8SIA1, C14orf132, N4BP2L1, PPP1R12B, PRKG1, GAS7, C1orf162, LILRA5, F8, APBB1, KCNT2, TNFSF13, RGS3, ACSS2, TBX3, LBH, S100A3, MGP, CCDC17, PLCXD3, SULT1C4, NECAB1, DNASE1L3, HACD4, SLC27A1, DNAAF9, ABHD6, DNAAF11, MGLL, COL4A4, DNM3
Column: srep11671-s1.pdf-260-PTPRU
Caption: Supplementary Information

Genes (55): SIRPB2, CCDC69, NAV3, KLF4, C1QTNF7, LGI3, MEF2D, AR, MICA, EIF4E3, ZNF385B, REPS2, DENND2A, SECISBP2L, SLC12A4, CABLES1, VSIG4, ABCA3, TACC1, FAM149A, EFEMP1, RAB17, SGCE, WSB1, ZMAT1, TRIOBP, STX12, PHACTR2, COL4A3, GAB1, FNIP2, FCHO2, ACSS3, C16orf89, PDE1C, ACSL5, RNF144B, PDE4A, STX3, TM4SF18, NR3C2, CLIC2, RBP4, MUSTN1, PODN, CCND3, NEXN, ZCWPW2, LRRN3, MYH11, ANKRD44, TMEM273, HLX, CLEC12A, STEAP4
Column: srep11671-s1.pdf-261-HPCAL1
Caption: Supplementary Information

Genes (55): ARID5A, PRELP, CCNH, ATP11A, NR4A2, STX2, PAPSS2, TNNC1, BCHE, RSPO2, DAPK2, GFOD1, SGCA, ALKAL2, WWC2, ADGRL2, RORC, KIAA1328, SFTA2, FCRL6, ATP1A2, OPTN, PLA2G10, RPGR, TMEM139, SIRPB1, NRGN, ITPR1, SEC14L4, TMPRSS2, ANGPTL1, PARD3B, NBEAL1, CRTAP, FKBP5, PLA2G4F, GLIPR2, PGC, EEF2K, AMOTL2, IL33, SORBS2, CEACAM21, FERMT2, LRP2BP, PRRG1, SEC22C, GFRA1, RAB11FIP2, SYNM, RAB37, LRRC36, FGD3, PCDHAC2, CELF2
Column: srep11671-s1.pdf-262-PGM5
Caption: Supplementary Information

Genes (55): AKAP13, ABI3BP, MBIP, PAG1, LAMB2, DELE1, HSDL2, UNC13B, ACKR1, ART4, MMP19, DDR2, CYTH3, SERPINB6, EDNRA, HSD17B6, PON3, PALM2AKAP2, CRTAC1, CYP4B1, PKHD1L1, VAMP2, SORBS1, SCARA5, TJP1, MOCS1, RXFP1, GSAP, NLRC4, MYO15B, SELENOP, DAPK1, SLC16A4, CACNA1D, SGMS2, RASGRF1, ADIRF, PXN, GIMAP6, NME5, CD302, SNX25, WASHC2C, TYRP1, ZFAND5, HSD17B11, PDE2A, PPM1M, ADH1A, ZEB2, CLIC5, MINDY4, MARCO, DNAJC15, CPB2
Column: srep11671-s1.pdf-263-KPNA5
Caption: Supplementary Information

Genes (55): CFLAR, CDKL2, ITLN2, VIPR1, HGF, ABCA8, CD55, MACF1, LRMDA, CNRIP1, CD36, TSPAN4, SULT1A2, APOLD1, TXNIP, PPARG, RASGRP2, TDRD10, CSRP1, TRIM14, NOTCH4, ADAMTS1, GYPC, TSC22D3, SPRY2, FCER1A, PEAR1, KIF9, LST1, SPTAN1, HSPB7, IQUB, ADPRH, LEPR, STN1, CYRIA, PMP22, PHACTR1, ADAMTSL4, RRAD, ERG, GUCY1A2, RGN, PTPRG, ANKRD29, CYB5R3, DPYSL2, NOD1, PEAK1, CDKL1, CAB39L, ITGA1, CACNA2D2, HYAL2, GPRIN2
Column: srep11671-s1.pdf-264-TRDMT1
Caption: Supplementary Information

Genes (55): PDE8B, SELENBP1, RPS6KA2, CFP, ACVRL1, GCOM1, GPD1L, PLPP3, FCGRT, BTG2, ELN, CASS4, SLIT2, ADGRF5, EPAS1, NINJ2, CPAMD8, CALCOCO1, MYO9A, SNRK, AK1, SPOCK2, ADARB1, BEST1, CYB5A, LMTK1, BNC2, IL33R, ANKRD42, HMGCLL1, SERINC1, AFF1, NFIX, IGSF10, PDZD2, LMOD1, ITPRIP, SLC27A3, JAML, CCN1, FABP4, SPATA6, MS4A15, RASL12, ARRB1, PIK3R1, ANGPT1, DUSP1, LONRF3, CRY2, FGD4, RASSF8, ALDH1A2, KLF6, HBD
Column: srep11671-s1.pdf-265-KIF13B
Caption: Supplementary Information

Genes (55): IQSEC1, EMCN, PALMD, ARHGAP44, RAMP2, WFS1, MYH10, AOX1, SLC16A12, USHBP1, CABCOCO1, CCL14, MMRN2, CYBRD1, VEPH1, BMP5, ASPA, CLIC3, PTH1R, PRX, FZD4, FOLR1, ST6GALNAC6, MMRN1, ARHGAP29, BTNL9, PKIG, SHANK3, TNXB, NPR1, PID1, CD151, DAAM2, SH3BP5, SYT15, KANK2, S100A4, BTD, EFCC1, LIMCH1, FAXDC2, ESAM, SLIT3, NOSTRIN, SVEP1, AGER, ADCY4, PDLIM2, AKTIP, TNS2, SH2D3C, QKI, S1PR1, TAL1, VWF
Column: srep11671-s1.pdf-266-TTLL11
Caption: Supplementary Information

Genes (43): HID1, CCBE1, AAMDC, PALD1, TIE1, TCF21, PXDC1, TEK, RNASE4, IGIP, SCARF1, TMEM245, CEP112, LGALSL, FAM107A, TOR4A, DOCK4, TMEM100, TARP, RHOJ, VSTM4, MAP3K20, DCSTAMP, CYSTM1, PCDHGA8, LDB2, ARHGAP6, RBMS3, RAPGEF3, CSRNP1, MOB3B, FXYD1, CPED1, TMEM74B, NCMAP, ADAMTS8, FLT4, PTPN21, PTPRM, RGCC, NDNF, CDH5, CRACDL
Column: srep11671-s1.pdf-267-FAT4
Caption: Supplementary Information

Paper: PMC4498179 (part 3 of 3)
